Paper: PMC7852135
Source: Rummagene, which extracts columns of genes from supplementary tables. Genes are given as human symbols even where the study used another organism, and not in the table's order.

Column: 12916_2020_1899_MOESM1_ESM.docx-0-Table_S1_EPH_genes_and_corresponding_clinical_outcomes_in_the_discovery_cohort
Caption: Eph receptors comprise **1**  Additional file 1: Table S1. EPH genes and corresponding clinical outcomes in the discovery cohort
Genes (14): EPHA1, EPHA10, EPHA2, EPHA3, EPHA4, EPHA5, EPHA6, EPHA7, EPHA8, EPHB1, EPHB2, EPHB3, EPHB4, EPHB6
